Paper: PMC6151181
Gene lists read by software from the paper's tables and supplementary files (Rummagene). Names were converted to human gene symbols, whatever the organism studied; row order is not kept.

Column: v1.xml-Table_1-Subfamily
Genes (10): TRPC5 TRPC3 TRPC4 TRPC6 TRPV6 TRPV3 TRPV2 TRPV5 TRPC7 TRPV4
